Paper: PMC11592921
Source: Rummagene, which extracts columns of genes from supplementary tables. Genes are given as human symbols even where the study used another organism, and not in the table's order.

Column: cancers-16-03875.nxml-Table_1-Antibody
Genes (8): ITGA1, ITGAE, KLRK1, LAMP1, NCAM1, NCR3, NT5E, PTPRC
